Paper: PMC7252677
Source: Rummagene, which extracts columns of genes from supplementary tables. Genes are given as human symbols even where the study used another organism, and not in the table's order.

Column: ppat.1008499.s017.xlsx-Sheet2-S1_Table_Ortholog_search_of_heme_biosynthetic_genes_in_apicomplexan_parasites_using_the_Basic_Local_Alignment_Search_Tool_BLAST
Caption: spp., encode a complete heme biosynthesis pathway in their genomes [1] (Fig 1A and **S1 Table**)  Ortholog search of heme biosynthetic genes in apicomplexan parasites using the Basic Local Alignment Search Tool (BLAST).Gene IDs listed in the table were identified by searching for orthologs of heme biosynthetic proteins in www.eupathdb.org.(XLSX)  Click here for additional data file
Genes (8): CPOX ALAS1 HMBS UROS ALAD PPOX FECH UROD
